Gene lists read by software from the paper's tables and supplementary files (Rummagene). Names were converted to human gene symbols, whatever the organism studied; row order is not kept.

Genes (12): APPL2 CD47 CREBL2 CRTC2 EIF5 KLHL3 MPZ PDGFRA PLAG1 PTGIS TOP1 UBFD1
Column: ijms-15-20968.nxml--Gene
Caption: An intersection of predicted target genes between all of five databases was listed in **Table 5**  Predicted most probable target genes of has-mir-149-5pMPZPTGISCREBL2CD47EIF5PDGFRAKLHL3APPL2UBFD1CRTC2PLAG1TOP1

Paper: PMC4264206
